Paper: PMC13727572
Gene lists read by software from the paper's tables and supplementary files (Rummagene). Names were converted to human gene symbols, whatever the organism studied; row order is not kept.

Column: Table_1.docx-1-Item
Genes (17): SYT14, SYT4, SYT16, SYT6, SYT8, SYT15, SYT12, SYT2, SYT7, SYT3, SYT10, SYT13, SYT11, SYT9, SYT1, SYT5, SYT17
